Paper: PMC12752642 (part 3 of 3)
Gene lists read by software from the paper's tables and supplementary files (Rummagene). Names were converted to human gene symbols, whatever the organism studied; row order is not kept.

Column: ADVS-12-e14661-s002.xlsx-Table_S8-Unnamed_5
Genes (1473): A1BG, A2M, AARSD1, ABCA5, ABCB1, ABCC3, ABCG5, ABI2, ABLIM3, ABTB1, ACACB, ACADS, ACE2, ACKR1, ACOT13, ACP5, ACSF2, ACSL1, ACSL3, ACSL5, ACSL6, ACSM2A, ACSM2B, ACSM3, ACSS3, ACTN2, ADAM15, ADAMTS1, ADAMTS16, ADAMTS2, ADAMTSL2, ADGRA2, ADGRD1, ADGRE5, ADGRG2, ADGRG6, ADGRV1, ADH1A, ADH1B, ADH1C, ADH4, ADIPOR2, ADIRF, AFF4, AFM, AFP, AGBL1, AGTR1, AGXT, AHSG, AHSP, AJAP1, AJUBA, AKAP12, AKAP13, AKR1B1, AKR1C1, AKR1C2, AKR1C3, AKR1D1, AKR7A3, ALB, ALDH1L1, ALDH3B1, ALDH8A1, ALDOB, ALKAL2, ALPL, ALS2CL, ALX1, AMOTL1, AMOTL2, ANG, ANGPTL3, ANGPTL4, ANGPTL8, ANKLE2, ANKZF1, ANPEP, ANTXR1, ANXA1, ANXA10, ANXA13, ANXA3, AOC3, AP1M2, AP3B2, APCS, APLNR, APLP1, APOA1, APOA2, APOA4, APOB, APOC1, APOC2, APOC3, APOC4, APOE, APOF, APOL3, APOLD1, AQP1, AQP9, ARFGAP1, ARFRP1, ARGLU1, ARHGAP4, ARHGEF16, ARID1B, ARID3A, ARMC12, ARMC6, ARRB1, ARRDC2, ARRDC4, ARSL, ASL, ASPG, ASPN, ATAD2, ATG2A, ATG4B, ATOH8, ATP13A4, ATP1B1, ATP1B3, ATP2A3, ATP2B4, ATP5MK, ATP9A, AUTS2, AVPI1, AZGP1, AZU1, B2M, B3GALT5, B3GAT2, BAAT, BAIAP2L1, BANF2, BASP1, BCAM, BCL2L15, BCL3, BDNF, BEGAIN, BEND5, BEST4, BEX5, BGN, BHMT, BICDL2, BIRC3, BLK, BMP2, BMP5, BOK, BPIFA2, BPIFB2, BRD9, BRDT, BRINP1, BRME1, BST2, BTBD7, BTG3, BTN3A3, BTNL3, BTNL8, C10orf62, C10orf67, C10orf95, C11orf96, C12orf56, C1GALT1C1L, C1QA, C1QB, C1QTNF1, C1QTNF9B, C1S, C1orf115, C20orf202, C2CD4D, C3, C3orf52, C4BPA, C4BPB, C6, C7, C8A, C8B, C8G, C9, C9orf152, CA14, CA4, CA8, CA9, CACNA1H, CADPS, CALCRL, CALD1, CAMP, CAPG, CARD8, CAST, CATSPERB, CAVIN2, CCDC152, CCDC177, CCDC181, CCDC3, CCDC74A, CCDC80, CCDC85B, CCL14, CCL20, CCL25, CCL26, CCL4, CCL5, CCN1, CCN2, CCNC, CCND1, CCND3, CD14, CD163, CD1A, CD24, CD300E, CD36, CD44, CD55, CD5L, CD68, CD74, CD81, CD93, CDC42SE2, CDH1, CDH12, CDH3, CDH6, CDH7, CDH8, CDHR5, CDK10, CDKL1, CDO1, CEACAM8, CEP43, CEP72, CES1, CES2, CFAP43, CFB, CFH, CFHR1, CFHR2, CFHR3, CFHR4, CFHR5, CFTR, CGNL1, CHAC1, CHI3L1, CHIT1, CHRDL1, CHRM2, CHST4, CILP, CKB, CKMT1A, CLDN1, CLDN10, CLDN3, CLDN5, CLEC11A, CLEC2D, CLEC2L, CLEC4D, CLEC9A, CLIC6, CLMN, CLRN3, CMBL, CMTR1, CMYA5, CNN2, CNR1, COBL, COL14A1, COL16A1, COL1A1, COL1A2, COL28A1, COL2A1, COL3A1, COL4A1, COL4A2, COL5A1, COL5A2, COL6A1, COL6A2, COL6A3, COMP, COQ5, CORO1A, COX6B2, COX7A2, COX7B2, CP, CPAMD8, CPB2, CPE, CPEB4, CPM, CPS1, CPT1B, CPTP, CR2, CRACR2B, CREB3L1, CRIM1, CRIP1, CRIP2, CRIP3, CRP, CRY2, CRYBB2, CSAD, CSE1L, CSF3R, CSMD1, CSMD2, CSNK1G3, CSRP1, CST3, CSTA, CT47A1, CTH, CTNNA2, CTNNB1, CTSB, CTSD, CTSS, CTSZ, CUL9, CXADR, CXCL10, CXCL12, CXCL13, CXCL14, CXCL2, CXCL5, CXCL6, CXCL8, CXCL9, CXCR2, CXCR4, CXorf49B, CYBA, CYP27B1, CYP2B6, CYP2C8, CYP2C9, CYP2D6, CYP2E1, CYP3A4, CYP3A5, CYP3A7, CYP4A11, CYP4A22, CYP4F11, CYP4F12, CYP4F3, CYP51A1, CYP8B1, D2HGDH, DAB1, DCAF16, DCHS1, DCUN1D1, DDC, DDIT4, DDR1, DDX23, DEFA3, DEFA4, DEFB1, DEPDC4, DEPP1, DES, DGAT2, DGCR8, DHCR24, DIMT1, DIRAS2, DKK3, DLGAP1, DMRTA1, DMTN, DMXL1, DNAH5, DNAH6, DNAJB1, DNAJC12, DOCK5, DPP10, DPPA4, DPYSL2, DRICH1, DSG3, DTNA, DTX4, DTYMK, DUSP1, DUSP19, DUSP4, DYNC1LI2, DYNC2I2, EBF4, ECSIT, EDEM1, EFEMP2, EGFR, EGR1, EHD2, EHF, EHHADH, ELANE, ELAPOR2, ELF3, ELL2, ELP1, EMG1, EMID1, EMILIN3, EMP3, EN2, ENG, ENHO, ENO3, ENPEP, ENPP3, ENPP6, EP400, EPAS1, EPHA1, EPHA10, EPHX1, EPO, EPS8L2, ERBB2, ERBB3, ERMN, ERN1, ERO1B, ERRFI1, ESPN, ETS1, ETS2, EWSR1, EXOSC7, EXOSC8, EYA4, F11, F11R, F13B, F2, F2R, F9, FAAH2, FAAP100, FABP1, FABP5, FADS2, FAH, FAM110C, FAM124B, FAM167A, FAM181B, FAM184B, FAM193B, FAM221B, FAM228A, FAM43B, FASN, FBN1, FBN3, FBXO17, FCAMR, FCER2, FCGR3B, FDCSP, FEM1C, FES, FGA, FGB, FGF19, FGFR3, FGG, FGL1, FIBCD1, FKBP10, FKBP1B, FKBP5, FLCN, FLNA, FLNC, FLRT1, FLT1, FMO1, FMO3, FMOD, FN1, FOS, FOSB, FOSL2, FOXA3, FOXD3, FOXH1, FOXN4, FREM2, FSCN2, FSIP2, FSTL3, FTCD, FTL, FURIN, FXYD1, FXYD2, FXYD3, FXYD5, FXYD6, G6PC1, GABARAPL1, GABRA2, GABRA4, GABRB3, GABRE, GABRG2, GABRP, GADD45B, GAK, GALNT15, GALNT4, GALNTL6, GAMT, GAS6, GATA6, GATAD2A, GATC, GBP2, GBP7, GCH1, GCHFR, GDA, GDF2, GFPT2, GFRA1, GFUS, GGCX, GGTLC2, GHRHR, GIGYF1, GIMAP5, GJB7, GK, GLRX, GLUD1, GLYCTK, GM2A, GMNN, GNG11, GNG12, GNGT1, GNL3, GNPAT, GOLGA8A, GOLGA8B, GOLM1, GOT1, GPAT2, GPC3, GPNMB, GPR158, GPT, GPT2, GPX2, GPX3, GRAMD4, GRIA2, GRIK2, GRIPAP1, GSDMB, GSN, GSTA1, GSTA2, GSTP1, GUCA2B, H1-4, H2AZ1, HABP2, HAL, HAMP, HAO2, HARS1, HBD, HBG1, HBM, HCST, HDAC5, HECW1, HES1, HGD, HIF3A, HIP1R, HJV, HLA-A, HLA-B, HLA-C, HLA-DMB, HLA-DPB1, HLA-DRA, HLA-DRB1, HMGB3, HMGCR, HMGCS1, HMGCS2, HMOX1, HMSD, HNRNPH1, HOXA9, HOXC10, HOXC9, HP, HPD, HPGD, HPN, HPX, HRCT1, HRG, HSD11B1, HSD17B13, HSD17B2, HSD17B6, HSPA1A, HSPA1B, HSPB6, HSPE1, HSPG2, ID1, ID3, IFI16, IFI27, IFI30, IFI6, IFITM2, IFT20, IGF2BP2, IGFBP1, IGFBP2, IGFBP3, IGFBP4, IGFBP5, IGFBP7, IGFN1, IGSF1, IL1RAP, IL1RN, IL31RA, IL32, IMPG2, ING5, INHBE, INSIG1, INSL6, INSR, INTS6L, INTS8, IQGAP2, IRGM, IRX3, ISG15, ITGA9, ITGAV, ITGB2, ITGB8, ITIH1, ITIH3, ITIH4, ITLN2, ITM2B, ITPK1, ITPR2, JADE2, JAG1, JAK3, JCHAIN, JUNB, KALRN, KANK4, KAT14, KBTBD12, KCNH8, KCNJ15, KCNJ6, KCTD12, KDELR2, KDM3B, KHDRBS2, KIAA1217, KIAA1671, KIF12, KIF7, KIFC2, KLF2, KLF5, KLF9, KLKB1, KLRC2, KNDC1, KNG1, KRI1, KRT17, KRT19, KRT6B, KRT7, KRT8, KRT81, KRTAP19-3, KRTAP19-5, LAMA5, LAMC2, LAMC3, LAPTM5, LARGE2, LBH, LBHD2, LBP, LCN10, LCN2, LCP2, LDHB, LDLR, LEAP2, LECT2, LEPR, LETMD1, LFNG, LGALS1, LGALS3, LGALS4, LGI4, LGSN, LHFPL6, LIMS2, LIN28B, LKAAEAR1, LMCD1, LPAR2, LPIN2, LPL, LRG1, LRP1B, LRP6, LRRC19, LRRC24, LRRC26, LRRC32, LRRC75A, LRRN1, LRRN2, LSR, LSS, LTB, LTBP1, LTBP2, LTBP4, LTF, LUM, LY6E, LYPD1, LYZ, MAL2, MAMDC4, MAN2C1, MAP3K12, MARCO, MARVELD1, MASP1, MAT2A, MAU2, MBD6, MBNL2, MBOAT4, MCAM, MCM3, MDM2, MED12L, MED23, MEFV, MEGF6, MEI4, MFAP4, MFGE8, MFSD12, MFSD2B, MGLL, MGP, MGST1, MICALL2, MIDN, MISP, MKRN3, MLPH, MMAB, MMP10, MMP12, MMP14, MMP2, MMP23B, MMP7, MMP9, MNX1, MOCOS, MORN3, MPZL2, MRC1, MRFAP1L1, MROH1, MRPS18A, MRPS27, MRPS35, MS4A3, MS4A8, MSI1, MSI2, MSMB, MSMO1, MSR1, MST1, MT-ATP6, MT-ATP8, MT-CO1, MT-CO2, MT-CO3, MT-CYB, MT-ND1, MT-ND2, MT-ND3, MT-ND4, MT-ND4L, MT-ND5, MT1E, MT1F, MT1G, MT1M, MT1X, MT2A, MTG2, MTHFR, MTMR7, MTUS1, MUC13, MUC15, MUC3A, MUC5B, MVK, MXRA8, MYCN, MYH10, MYL9, MYLK, MYO1B, MYO1E, MYO3A, MYOM1, MYOZ3, MZB1, NAALAD2, NAB1, NAGS, NAMPT, NAPRT, NAV3, NCALD, NCAPG, NCF1, NCOR1, NCOR2, NCR3LG1, NDST1, NDUFC2, NEBL, NECAB1, NECTIN3, NEDD9, NEFM, NELL1, NES, NEUROD2, NFIC, NISCH, NKG7, NME2, NME5, NMU, NNMT, NOS2, NOTCH3, NOVA1, NOXRED1, NPDC1, NPFFR2, NPNT, NPTX2, NPW, NR4A1, NR4A2, NRCAM, NRG4, NRXN3, NSD2, NSMCE1, NT5C, NTS, NUDT16, NUDT4, NUSAP1, NXPH2, ODAD2, ODC1, OGDHL, OLFM4, OLFML3, OPHN1, ORM1, ORM2, OSGIN1, OTC, OTOF, P3H3, P3H4, P4HA1, PABIR2, PAK3, PALM2AKAP2, PAM, PARP10, PARVA, PBLD, PBX1, PCCB, PCDHGA10, PCDHGA11, PCDHGA8, PCED1A, PCK1, PCMTD2, PCNT, PCOLCE, PCP4, PCSK6, PCSK9, PDE4DIP, PDGFRA, PDGFRB, PDK4, PDLIM7, PDP1, PDZK1IP1, PECAM1, PEG10, PEG3, PER1, PFKFB1, PFKFB3, PGGHG, PGLYRP1, PHACTR2, PHF10, PHLDA1, PHLDB2, PHYH, PIH1D2, PIK3CD, PIK3R1, PITPNM3, PIWIL1, PKIA, PKP1, PLA2G2A, PLAAT2, PLAAT4, PLCH1, PLCH2, PLCXD2, PLD3, PLG, PLGLB1, PLIN5, PLPPR5, PLSCR4, PLVAP, PML, PNISR, PNMA5, PODN, PODXL, PON1, PON3, POSTN, POTEE, POTEF, POTEM, POU3F2, POU5F1, POU5F1B, POU5F2, POU6F2, PPARGC1A, PPFIA3, PPFIBP1, PPIL6, PPP1R12B, PPP1R14A, PPP1R3A, PPP1R3B, PPP1R3C, PPP1R3G, PPP1R9B, PPP2R2B, PRAMEF8, PRAP1, PRG4, PRKCA, PROC, PROKR1, PROM1, PRSS23, PRTG, PSD4, PSMA8, PTGDS, PTGER3, PTGIS, PTK6, PTPRH, PUS1, PZP, QSOX1, RAB12, RAB20, RAB21, RAMP1, RAP1GAP, RAPH1, RASSF1, RASSF3, RASSF7, RBFA, RBM11, RBM46, RBP1, RBP4, RBP5, RCN3, RDH10, RDH16, REELD1, REEP6, REG1A, REN, RETN, RETSAT, RFC1, RFPL4B, RGCC, RGS2, RGS5, RHOB, RHOT2, RHOV, RHPN2, RIMBP2, RNASE1, RNASE3, RNASET2, RND3, RNF152, RNF17, ROPN1B, RPL17, RPL19, RPL23, RPL23A, RPL34, RPL36A, RPL37, RPL38, RPL4, RPL9, RPLP1, RPLP2, RPRD1A, RPS13, RPS15A, RPS16, RPS18, RPS19, RPS21, RPS23, RPS24, RPS25, RPS27, RPS29, RPS6, RPS6KA6, RPS7, RPS8, RRAS, RRM2, RSPH1, RTN4R, RUMY2, RUNX1, RXRB, S100A11, S100A12, S100A16, S100A4, S100A6, S100A8, S100P, SAA1, SAA4, SACK1A, SACK1C, SARS2, SAXO2, SBSPON, SCAMP1, SCARA5, SCD, SCN11A, SCRG1, SCTR, SCUBE1, SDC1, SDC2, SDC4, SDS, SDSL, SEC14L4, SEC16B, SELENBP1, SELENOP, SEMA3A, SEMA3B, SEMA3E, SEMA3F, SERPINA1, SERPINA10, SERPINA11, SERPINA3, SERPINA4, SERPINA6, SERPINA7, SERPINC1, SERPINE1, SERPINE2, SERPINF2, SESN3, SF3A2, SF3B6, SFN, SFRP4, SFRP5, SFTA2, SH3BGRL3, SH3BP2, SH3PXD2A, SH3TC1, SHFL, SHISA8, SHMT2, SHOC1, SHOX2, SHROOM1, SIRT5, SLC10A1, SLC12A2, SLC16A3, SLC17A9, SLC1A1, SLC20A1, SLC22A1, SLC22A3, SLC22A7, SLC22A9, SLC23A2, SLC25A15, SLC25A18, SLC25A25, SLC25A42, SLC27A3, SLC28A1, SLC28A2, SLC2A4RG, SLC2A5, SLC35D1, SLC36A1, SLC38A2, SLC38A3, SLC38A4, SLC39A5, SLC44A5, SLC4A1, SLC51A, SLC5A10, SLC5A2, SLC5A5, SLC6A20, SLC6A3, SLC6A4, SLC6A6, SLC7A2, SLC8A2, SLCO1A2, SLCO1B1, SLCO2B1, SLCO4A1, SLCO4C1, SLCO6A1, SLFN13, SLFNL1, SLPI, SLU7, SLX9, SMAD5, SMC4, SMIM14, SMIM3, SMIM31, SMIM32, SNRNP35, SNURF, SOAT2, SOCS2, SOD2, SOD3, SORD, SORL1, SPACA6, SPAG6, SPARC, SPARCL1, SPDEF, SPDYA, SPINK1, SPINT2, SPMIP9, SPP1, SPP2, SPTBN1, SPX, SRA1, SRD5A2, SREBF1, SREK1, SRGN, SRPX, SSBP2, SSC5D, ST6GAL1, ST6GALNAC6, ST8SIA3, STAB1, STAP2, STARD4, STAU1, STMN2, STMN3, SUCLG2, SUGP2, SULT1B1, SULT1C4, SULT2A1, SULT4A1, SUSD2, SUSD4, SYBU, SYN3, SYNE4, SYNPO, SYT1, SYT12, SYT14, TACSTD2, TAFA5, TAGLN, TAT, TBX18, TC2N, TCF4, TCN1, TCP10L, TDRD1, TENM2, TENT5A, TERT, TEX11, TEX9, TF, TFDP3, TFR2, TGFB1, TGFBI, TGIF1, THAP3, THBS1, THBS4, THOP1, THY1, TIMP1, TIMP2, TIMP3, TJP3, TK2, TKTL1, TLE6, TLR5, TM4SF1, TM4SF19, TM4SF20, TM4SF5, TMC5, TMEM129, TMEM141, TMEM204, TMEM205, TMEM232, TMEM238L, TMEM269, TMEM33, TMEM45B, TMEM52B, TMEM86B, TMPRSS2, TMPRSS5, TMPRSS6, TMSB10, TMSB4X, TNFAIP2, TNFRSF10C, TNFRSF1B, TNFSF14, TNFSF8, TNN, TNNT1, TNPO2, TNR, TNS1, TNXB, TOB1, TOB2, TOX, TP53I11, TP53INP1, TP63, TP73, TPCN1, TPM1, TPM2, TPM4, TPPP2, TPSD1, TPTE, TRA2A, TREM2, TRIM2, TRIM29, TRIM31, TRIM36, TRIM40, TRIM41, TRPV3, TSC22D3, TSGA10IP, TSHZ2, TSPAN1, TSPAN12, TSPAN13, TSPAN8, TSPAN9, TSPYL2, TTC39C, TTR, TUBA1A, TUBA3D, TUBA3E, TUBGCP6, TXNIP, TYROBP, UAP1, UBAC1, UBD, UBE2G2, UGDH, UGT1A8, UGT2A3, UGT2B11, UGT2B15, UGT2B7, ULK1, UNC119B, UNG, UPB1, UPP2, VCAM1, VCAN, VIL1, VIM, VNN1, VNN2, VPS4B, VSIG1, VTCN1, VTN, VWA2, VWF, WDFY1, WDR13, WEE1, WFDC2, WFS1, WHR1, WNK4, WNT4, WSCD2, WTAP, WWC1, XAF1, ZBTB16, ZDBF2, ZFAND5, ZFHX4, ZIM2, ZMAT1, ZMYND8, ZNF335, ZNF33A, ZNF391, ZNF492, ZNF534, ZNF560, ZNF610, ZNF66, ZNF676, ZNF738, ZNF773, ZNF816, ZNF83, ZNF880, ZPLD1, ZRANB2, ZSCAN1, ZSCAN18, ZWINT

Column: ADVS-12-e14661-s002.xlsx-Table_S9-Gene
Genes (11): ACTA2, COL1A1, CXCL13, ENTPD1, FAP, GAPDH, HAVCR2, LAG3, PDCD1, POSTN, TNFRSF9
